Gene lists read by software from the paper's tables and supplementary files (Rummagene). Names were converted to human gene symbols, whatever the organism studied; row order is not kept.

Genes (7): CXCL1, CCL2, IL1A, IL6, CCL3L3, BUB1, CDC20
Column: fcvm-09-963744.nxml--Gene
Caption: (IL6, CCL2, IL1A, CXCL1, BUB1, CCL3L3, CDC20, CENPA, CXCL2, and TTK) were showed in **Table 3**  Top ten genes in the 12 statistical methodsIL6CCL2IL1ACXCL1BUB1CCL3L3CDC20

Paper: PMC9399395
